Paper: PMC10909669
Source: Rummagene, which extracts columns of genes from supplementary tables. Genes are given as human symbols even where the study used another organism, and not in the table's order.

Column: main.nxml-Table_2-Sample_ID
Genes (7): RPS5, C2, C4A, C3, C6, C5, PSMD1
